Source: Rummagene, which extracts columns of genes from supplementary tables. Genes are given as human symbols even where the study used another organism, and not in the table's order.

Genes (27): TP53, FTH1, ACSL4, PCBP2, MAP1LC3B2, SAT2, TFRC, LPCAT3, ATG7, SAT1, GPX4, FTL, STEAP3, ACSL5, ACSL3, SLC11A2, HMOX1, MAP1LC3B, SLC3A2, GCLM, PCBP1, SLC7A11, SLC39A14, VDAC2, GCLC, NCOA4, ATG5
Column: mmc1.docx-6-Symbol

Genes (13): NFYA, CREB1, CEBPA, ELK1, NFYC, CREB5, JUN, SP1, CREB3, IRF1, NFE2L2, TFAP2C, NFYB
Column: mmc1.docx-7-Symbol

Paper: PMC12098164
